Gene lists read by software from the paper's tables and supplementary files (Rummagene). Names were converted to human gene symbols, whatever the organism studied; row order is not kept.

Genes (7): ACSL4, APAF1, CASP3, CASP9, GPX4, SLC7A11, TFRC
Column: ADHM-13-0.nxml-Table_2-Gene

Paper: PMC12344625
